Paper: PMC7206793
Source: Rummagene, which extracts columns of genes from supplementary tables. Genes are given as human symbols even where the study used another organism, and not in the table's order.

Column: v1.xml-Table_1-Description
Genes (27): AAAS CKAP4 COPA CTNNB1 EIF4G1 FKBP8 GANAB GAPVD1 GSK3A GSK3B HACD3 IARS1 IMMT LRP6 MAGED1 NCAPD2 NDUFA2 PDCD6IP RPN1 SRP68 SRPRB STT3A TMEM209 TMEM33 UBAC2 USP9X ZNRF3
